Paper: PMC9036446
Gene lists read by software from the paper's tables and supplementary files (Rummagene). Names were converted to human gene symbols, whatever the organism studied; row order is not kept.

Column: Data_Sheet_2.xls-Table_S2-Table_S2_76_necroptosis-related_genes
Caption: the TCGA-CORD cohort. Baseline information for all colon cancer patient datasets is listed in **Supplementary Table 1**  Click here for additional data file
Genes (76): HAT1 TSC1 MYCN TLR2 PLK1 TLR3 TNFRSF1A ATRX NDRG2 CFLAR MAPK8 TRAF2 CDKN2A BCL2 CXCL1 NR2C2 ITPK1 BNIP3 TERT CD40 AXL FADD BACH2 PGAM5 SPATA2 HDAC9 FASLG ALK ALDH2 IPMK HSPA4 SIRT3 SIRT1 RNF31 HSP90AA1 TNFRSF1B RIGI ID1 CYLD TNFSF10 OTULIN KLF9 MPG STAT3 TLR4 ZBP1 TNF BRAF USP22 RIPK1 STUB1 FAS HMGB1 EGFR PANX1 MYC IDH2 GATA3 DNMT1 TRIM11 SQSTM1 LEF1 BCL2L11 FLT3 SIRT2 IDH1 EZH2 MLKL APP CASP8 RIPK3 TNFRSF21 MAP3K7 TARDBP SLC39A7 DIABLO

Column: Data_Sheet_2.xls-Table_S3-Table_S3_Primers_sequence_for_qRT-PCR_analysis
Caption: the TCGA-CORD cohort. Baseline information for all colon cancer patient datasets is listed in **Supplementary Table 1**  Click here for additional data file
Genes (7): MMP10 CLCA4 SPINK1 FABP4 GRP MMP1 GPRASP1

Column: Data_Sheet_2.xls-Table_S4-Table_S4_62_DENRGs_between_between_the_cancer_and_normal_tissues
Caption: the TCGA-CORD cohort. Baseline information for all colon cancer patient datasets is listed in **Supplementary Table 1**  Click here for additional data file
Genes (62): CYLD IPMK CDKN2A TNFRSF21 NR2C2 FADD OTULIN RIGI MPG TNFSF10 EZH2 TRIM11 CFLAR ATRX LEF1 RIPK1 FLT3 ZBP1 DNMT1 HSPA4 HDAC9 TNFRSF1A IDH1 BCL2 ALDH2 BACH2 EGFR PGAM5 SQSTM1 SIRT3 KLF9 AXL MLKL DIABLO CD40 IDH2 GATA3 PLK1 HSP90AA1 HMGB1 STAT3 BCL2L11 TARDBP ALK NDRG2 BRAF ITPK1 TLR3 MAP3K7 TSC1 MYC HAT1 CASP8 FAS TRAF2 STUB1 CXCL1 TERT FASLG RIPK3 MYCN PANX1

Column: Data_Sheet_2.xls-Table_S7-Table_S7_266_DEGs_between_C1_and_C2
Caption: the TCGA-CORD cohort. Baseline information for all colon cancer patient datasets is listed in **Supplementary Table 1**  Click here for additional data file
Genes (263): OLFML2B NBEA C3 CHIT1 BOC REG1A MMP10 LMO3 CRISPLD1 EFEMP1 MRC1 IL1B ZNF521 CCL20 AGTR1 CLIP4 AMIGO2 CXCL8 SYNC DPT SGCE KCTD12 PPP1R3C CLCA4 STMN2 TSHZ2 REG3A TNS1 CST4 ZNF532 ASPN SMARCA1 FIBIN GREM1 SLC6A14 CXCL6 MAP1B GLIS2 AEBP1 NKX3-2 CFH ARMCX2 FABP4 PI3 CXCL2 SFRP2 CTHRC1 DACT1 FMO2 FERMT2 GLI3 HSD17B6 SSPN DMBT1 SPOCK1 FGF13 TMEM200B DPYSL3 NUAK1 GPRASP1 CYS1 SYNM THBS4 HOPX HCAR3 C1QTNF7 BACH2 NXN C7 IGF1 CHRDL2 STON1 GAP43 PRRX1 PRIMA1 PLXDC2 OGN SLC24A3 VCAN PRELP NEXN CCL28 MYH11 PDZK1IP1 TCEAL7 HAND1 GPM6A IL1A HTR2B MMP1 ADH1B SERPINF1 LMOD1 SGCD LRCH2 NOX4 PDGFC ACE2 RBMS1 NOS2 GAS1 SULF1 OLFML3 OLR1 MAB21L2 LCN2 SETBP1 BCHE TCEAL2 VGLL3 TNFSF4 FBN1 ISM1 RAB31 HMCN1 ARMCX1 IL17A GHR CYBRD1 ITGBL1 RNF150 THBS2 SFRP1 PF4 SHISA2 CXCL1 COL10A1 SERPING1 TSPYL5 OLFML1 TENM4 MEIS2 MAMDC2 OLFM4 MGP TAC1 MPDZ DDR2 FAP SYNPO2 C4BPA PIGR JAM2 TMC5 GPC6 NPR3 CRYAB CEACAM7 SCN7A C8orf88 FN1 SCG2 SPARCL1 ZFPM2 FRMD6 COLEC12 DCLK1 DUOX2 TMEM47 DNAAF9 PDZRN4 VIP MEOX2 REG1B PCDHB16 RUNX1T1 MRGPRF SCUBE2 GLT8D2 LAMP5 BMPR1B NAP1L3 SPINK1 CDH11 CHRNA3 C2CD4A CHRDL1 PPBP COMP TMEM255A C14orf132 TMEM100 MSRB3 PTGIS FXYD6 ANK2 ECRG4 RGMA CLDN11 MARCO XDH PTGER3 CACNA2D1 GPNMB PRICKLE1 FHL1 CXCL5 TAGLN AKAP12 DUOXA2 F13A1 COL11A1 MATN3 SLIT2 ISLR CCDC80 PLN KCNMA1 MFAP5 UBE2E2 PRDM6 ATP1A2 BNC2 MMP3 FNDC1 S100A7 RERG ANGPTL1 COL8A1 EPYC ECM2 CASP1 MMRN1 SRPX CASQ2 MITF IL13RA2 RPS4Y1 CILP ADAMTSL3 RSPO3 MXRA5 PRKD1 COL8A2 ST6GAL2 NFKBIZ CNN1 NIBAN1 APOD OMD GREM2 PGM5 PLAC8 AOC3 CDH2 ACTC1 TIMP3 PKD2 PCDH7 MN1 PRICKLE2 MEIS1 CDO1 SFRP4 ADIPOQ CORIN NRXN3 ZFHX4 GRP EPHA3 CYP1B1 CASP5 CXCL3

Column: Data_Sheet_2.xls-Table_S8-Table_S8_The_relationship_between_NRS-score_and_clinical_characteristics
Caption: the TCGA-CORD cohort. Baseline information for all colon cancer patient datasets is listed in **Supplementary Table 1**  Click here for additional data file
Genes (6): GRP SPINK1 FABP4 MMP1 CLCA4 MMP10

Column: fmed-09-845271.nxml--Unnamed_0
Caption: GRP, FABP4, MMP10, MMP1, SPINK1, and CLCA4 were selected to construct the prognostic signature (**Table 1**)  Correlation coefficients of 8 key genes in necroptosis signatureGPRASP1LAMP5GRPFABP4MMP10MMP1SPINK1CLCA4
Genes (8): SPINK1 GRP FABP4 MMP10 LAMP5 MMP1 GPRASP1 CLCA4
